Source: Rummagene, which extracts columns of genes from supplementary tables. Genes are given as human symbols even where the study used another organism, and not in the table's order.

Genes (15): ITGA5 ITGA3 ITGAD ITGB2 ITGA8 ITGB7 ITGAV ITGB1 ITGA11 ITGA2B FN1 ITGA4 ITGA9 ITGB3 ITGB6
Column: 1471-213X-9-1.nxml--Gene
Caption: RT-qPCR analysis (Table **2**)  Overview of the integrin RNA expression, relatively compared to the FN1 RNA expression, in bovine oocytes and preimplantation embryosFN1ITGA2BITGA3ITGA5ITGA8ITGAVITGB3ITGA4ITGA9ITGA11ITGADITGB1ITGB2ITGB6ITGB7

Paper: PMC2648952
